Paper: PMC11317905
Gene lists read by software from the paper's tables and supplementary files (Rummagene). Names were converted to human gene symbols, whatever the organism studied; row order is not kept.

Column: SC-015-D4SC02998D-s001.pdf-2-L19
Genes (6): RPL21, RPL22, RPL23, RPL24, RPL26, RPL27
